Gene lists read by software from the paper's tables and supplementary files (Rummagene). Names were converted to human gene symbols, whatever the organism studied; row order is not kept.

Genes (1575): A2ML1, ABCA1, ABCA13, ABCA4, ABCA8, ABCC8, ABCG8, ABHD5, ACADVL, ACBD3, ACER1, ACTBL2, ACTN1, ACTN2, ACVR2B, ADAM10, ADAM23, ADAMTS1, ADAMTS3, ADAR, ADCY7, ADGRE3, ADGRF3, ADGRL4, ADHFE1, ADNP, ADORA3, ADPRM, ADRB2, AFAP1L2, AFF2, AGAP4, AGO1, AGT, AHCYL1, AHSA1, AIFM3, AK4, AK8, ALDH1L1, ALK, ALKAL2, ALKBH1, AMFR, AMMECR1L, AMOTL1, AMPD3, AMY2B, ANAPC5, ANGPTL7, ANKEF1, ANKH, ANKIB1, ANKRD24, ANKRD6, ANP32A, ANXA13, ANXA6, AP1G2, AP1S1, APBB3, APEX1, APLN, APMAP, APOBEC3B, APOL1, APOL3, APP, AQP7, AREL1, ARGFX, ARHGAP17, ARHGAP36, ARHGAP42, ARHGEF25, ARHGEF33, ARHGEF6, ARL4C, ARMC3, ARMCX5, ARMCX5-GPRASP2, ARPC2, ART1, ASB1, ASB18, ASB7, ASCC2, ASPH, ASPHD2, ASTN1, ATF6B, ATP12A, ATP13A3, ATP13A5, ATP1A1, ATP2A2, ATP5F1A, ATP6V0A2, ATP6V0D1, ATP6V0E2, ATP6V1B1, ATP8A1, ATP8B4, ATP9A, ATPAF2, ATXN10, ATXN7L2, AUP1, AURKA, AVIL, B3GALNT2, B3GALT5, B3GAT2, B3GNT5, BACE1, BACE2, BAZ1B, BCAP31, BCCIP, BCL2L1, BCLAF3, BCS1L, BDKRB2, BEND2, BEND5, BET1L, BMAL1, BMP5, BMP7, BMS1, BNIP1, BOLA3, BORCS6, BPIFB4, BRPF3, BST1, BTBD16, BTBD18, BTN2A1, BZW2, C10orf62, C11orf42, C12orf43, C16orf78, C1S, C1orf116, C1orf226, C20orf203, C2CD4B, C7orf33, C8orf33, C8orf34, CA12, CAB39L, CABYR, CACNA1D, CACNA1E, CACNA1S, CACNA2D3, CACNB3, CACNG4, CAMK1G, CAMP, CAPN8, CASP7, CBR1, CCAR1, CCDC12, CCDC144A, CCDC50, CCDC85B, CCIN, CCL17, CCL24, CCNA2, CCND2, CCNY, CCR6, CCT5, CD101, CD19, CD1D, CD2AP, CD40, CDC23, CDC25A, CDCA7, CDCA7L, CDCP1, CDCP2, CDH1, CDH12, CDH17, CDH26, CDH3, CDH9, CDK5RAP3, CDR2, CDRT15, CDRT4, CDYL2, CEACAM1, CEACAM3, CELF4, CEMIP, CENPA, CENPF, CENPM, CENPN, CENPS-CORT, CEP295, CEP43, CERKL, CES2, CFAP45, CGN, CHD2, CHMP7, CHN2, CHODL, CHPF2, CHRM3, CHRNA10, CHRNA3, CHRNB2, CHUK, CIAO2B, CIB4, CIMIP1, CIMIP2C, CLASP2, CLCN4, CLEC11A, CLEC3B, CLEC4M, CLINT1, CLIP4, CLMP, CLPP, CLRN2, CLSTN2, CLYBL, CMKLR2, CMPK2, CMTR1, CMYA5, CNGA1, CNIH3, CNPY1, CNPY3, CNTN6, COBL, COG1, COG2, COG7, COL16A1, COL27A1, COL2A1, COLEC12, COLGALT2, COMMD2, COPS6, COX10, COX16, CPA4, CPE, CPLANE1, CPLX4, CPS1, CPSF7, CPXM2, CR1, CRB2, CRCP, CREM, CRIPTO3, CRMP1, CRTAC1, CRTAM, CRY2, CRYBB1, CSDE1, CTC1, CTDSP2, CTH, CTNNBL1, CTPS1, CTR9, CTSB, CTSE, CTTNBP2NL, CUBN, CXCL16, CXCR1, CXCR2, CYB561A3, CYBRD1, CYP1A1, CYP2A6, CYRIB, DAAM2, DAPK1, DAPP1, DBF4, DBT, DCBLD1, DCP1A, DCP2, DCTN1, DCTN2, DCX, DDC, DDHD2, DDX1, DDX17, DDX23, DDX31, DDX55, DENND11, DENND2D, DERA, DET1, DHCR24, DHRS12, DHRS2, DHX32, DIPK1C, DIS3, DKK3, DKKL1, DLG5, DNAH10, DNAH8, DNAJB1, DNAJB11, DNAJB5, DNMT3B, DPF3, DRC10, DRP2, DSG2, DST, DTHD1, DTWD2, DUSP21, DYNC2LI1, DYNLRB1, DYRK2, E2F6, EAF2, EDA, EDDM3A, EDN1, EDN3, EEF1B2, EEFSEC, EFCAB14, EFHC2, EGFL6, EGR2, EIF2D, EIF2S2, EIF3F, EIF3K, EIF4A1, EIF4A3, EIF5A, ELAVL4, ELF4, ELOA, EMB, EMILIN2, EML1, EML5, EMP2, ENC1, ENDOU, ENO1, ENOSF1, ENOX2, ENTPD4, EPDR1, EPHX2, EPX, ERCC4, ERCC6L, ERI3, ERICH6B, ERVFRD-1, ETF1, ETS2, ETV3, ETV5, EVL, EXOC8, EXOSC2, EXT2, EYA2, F2R, F2RL1, FAAH2, FAHD2A, FAIM2, FAM110A, FAM110B, FAM120B, FAM156A, FAM171A2, FAM171B, FAM193B, FAM199X, FAM209A, FAM216A, FAM234B, FAM32A, FAM89A, FARSA, FAT1, FAT2, FAT3, FBXO28, FCN1, FDXR, FETUB, FEZ2, FGD5, FGF19, FGF23, FGR, FHIP1B, FHOD3, FIBP, FIGN, FILIP1, FIP1L1, FLNB, FMN1, FMNL3, FNDC1, FNDC8, FOS, FOXL2, FOXL2NB, FREM3, FRG2C, FRMD4A, FRMD7, FSAF1, FSIP1, FST, FSTL1, FSTL4, FTSJ3, FXYD5, FXYD6, FXYD6-FXYD2, FXYD7, G2E3, GABRR1, GAGE10, GALNT10, GALNT11, GALNT12, GALNT6, GALNT8, GAN, GAP43, GAPDHS, GATA3, GATAD1, GBP7, GCSAML, GDAP1L1, GDE1, GEM, GEMIN5, GEMIN6, GFM1, GGA3, GGT7, GIMAP7, GINS4, GJB2, GK3, GLDN, GLP2R, GLRA2, GLRX, GLS2, GLT6D1, GLT8D2, GLUD1, GLUL, GM2A, GMPR, GMPS, GNG12, GNG5, GNG7, GNL1, GNPDA1, GOLGA6B, GOLGA8A, GOLM1, GOSR2, GOT1L1, GPA33, GPATCH4, GPCPD1, GPR119, GPR137C, GPR139, GPR156, GPR55, GPR63, GPR68, GPR83, GPR84, GPRC5A, GPRIN2, GPSM2, GRAMD1B, GRB10, GRHL2, GRIA1, GRIN2A, GRIN2B, GRIN3A, GRK3, GSK3A, GTF2IRD2, GTF3C1, GTPBP10, GTSF1L, GUCA1B, GYPC, GZMK, H1-6, H2BC18, HAVCR1, HCAR2, HCAR3, HDAC3, HDDC2, HDHD2, HDX, HEATR1, HEATR5A, HEBP1, HECTD3, HECW1, HENMT1, HGD, HHIPL2, HIVEP2, HJURP, HK1, HMBS, HMGCS2, HMGXB3, HNRNPCL1, HNRNPD, HNRNPH3, HOMEZ, HOPX, HOXB9, HOXD11, HPRT1, HPS5, HRC, HRH2, HSD17B4, HSPA12A, HSPA6, HTATIP2, HTRA2, HUNK, ICE1, IFNGR2, IFT27, IFT38, IFT54, IGF2R, IGFBP3, IGFBP4, IGSF21, IGSF5, IHO1, IKBKB, IL16, IL17RD, IL1B, IL20RB, IL22, IL2RA, ILKAP, ILRUN, INHBC, INPP4A, IQCF1, IQGAP2, IRAG2, IRF4, ISM2, ISY1-RAB43, ITFG2, ITGAM, ITGB1BP1, ITGB6, ITIH1, ITIH3, ITIH5, ITIH6, ITPR1, IZUMO1, JAK1, JDP2, JHY, KANSL1, KARS1, KASH5, KAT2B, KCNA10, KCNC4, KCND2, KCNIP1, KCNJ16, KCNJ2, KCNJ4, KCNK1, KCNK5, KCTD1, KDM5A, KDM5C, KIAA0040, KIAA1191, KIAA1549, KIAA1549L, KIAA1586, KIAA1755, KIFC3, KIR3DL2, KIR3DL3, KIRREL1, KIZ, KLF2, KLF7, KLHDC10, KLHL2, KLHL28, KLHL3, KLRC4-KLRK1, KMO, KNCN, KPNA7, KRT72, KRT75, KRTAP5-9, KSR1, LAMA4, LAMB1, LAMC1, LAMTOR3, LANCL2, LAP3, LARP4B, LASP1, LCE2A, LCE3E, LCMT1, LCP2, LDAH, LEMD1, LEMD2, LEPROTL1, LGALS8, LGI3, LGR4, LHX1, LHX4, LIPC, LIPG, LITAF, LIX1, LMAN1L, LMAN2L, LMOD3, LNX1, LONRF2, LPA, LPIN1, LPL, LPP, LPXN, LRP8, LRRC10B, LRRC2, LRRC58, LRRC66, LRRN2, LSG1, LSM11, LTF, LUZP1, LUZP4, LVRN, LYN, LYPD3, LYSMD4, MAB21L3, MACROH2A1, MADD, MAG, MAN1C1, MANBA, MAP1LC3C, MAP3K13, MAP6, MAP7D3, MAPK8IP1, MAPKAPK2, MAPKAPK3, MARF1, MARK2, MAT1A, MATCAP2, MATN2, MBD6, MBOAT2, MBTPS1, MC2R, MCFD2, MCM3AP, MCM7, MCTS2, MDC1, MDGA1, MED24, MED4, METAP1, METTL1, METTL17, METTL25B, METTL6, MFAP3L, MGST2, MICAL2, MICU1, MIMS1, MKKS, MKRN2, MKS1, MLANA, MLKL, MLLT10, MMACHC, MMP19, MMP24, MOGAT2, MORF4L2, MORN5, MPC2, MPG, MPHOSPH9, MPP4, MRNIP, MRPL10, MRPL19, MRPL21, MRPL24, MRPL27, MRPL37, MRPL43, MRPS14, MRPS15, MRPS16, MRPS18A, MRPS21, MRPS6, MSH4, MSI1, MSRA, MST1, MSTO1, MSX2, MTARC1, MTARC2, MTERF4, MTF1, MTHFSD, MTM1, MTMR11, MTMR7, MTPAP, MTURN, MUSTN1, MXD1, MYBL1, MYC, MYCBPAP, MYG1, MYH10, MYLK, MYLK4, MYO5C, MYOC, MYOM3, MYOT, MYRIP, MZT2A, N4BP2L1, NAB1, NACA, NAMPT, NAXE, NBAS, NBPF1, NBPF3, NCAPH, NCEH1, NCF4, NCOA5, NCOA7, NCR3, NCSTN, NDRG1, NDST3, NDUFA10, NDUFA9, NDUFC2, NDUFS1, NEB, NECAB1, NEDD4L, NEDD9, NEIL2, NENF, NEURL1, NFAM1, NFE2L2, NFIA, NFKB1, NFKB2, NFXL1, NHSL2, NID1, NID2, NIN, NIPAL3, NISCH, NKX1-2, NKX2-4, NLE1, NLRP10, NLRP11, NLRP3, NLRP8, NMB, NMNAT3, NNMT, NOMO1, NOP14, NOTCH4, NOVA1, NPRL2, NPTN, NPTXR, NR1D2, NR1H3, NR2E1, NR3C1, NREP, NRG2, NSFL1C, NSG2, NT5DC3, NTN1, NTPCR, NUDCD3, NUP35, NUP37, NXF1, NXPH4, OAS3, OCRL, ODAD4, ODC1, ODF2L, OIT3, OPCML, OR2G6, OR2K2, OR5A1, OR9Q2, ORM2, OSBPL7, OSMR, OTUD4, OTULIN, P2RX7, P2RY1, PABIR2, PABPC1, PABPC1L, PABPC5, PAH, PAK5, PAPOLA, PAPOLG, PARD6G, PARP1, PARP14, PARP4, PARVA, PAX3, PAX6, PCGF1, PCNP, PDAP1, PDCD4, PDE2A, PDE3B, PDE6A, PDE8A, PDE8B, PDE9A, PDGFRA, PDIA6, PDRG1, PDZD9, PEBP4, PECR, PEG3, PET117, PEX13, PFDN5, PFKFB2, PFKM, PGA5, PGBD2, PGM1, PGM5, PHB1, PHGDH, PI15, PIGB, PIGR, PIGU, PIP4K2C, PIP4P1, PIRT, PITPNB, PJA1, PKD2L1, PKHD1, PLA1A, PLA2G4E, PLA2G5, PLAAT4, PLAC8, PLAT, PLB1, PLCL1, PLD5, PLEKHA2, PLEKHA8, PLEKHB1, PLEKHB2, PLEKHG7, PLEKHM3, PLEKHS1, PLIN2, PLXDC1, PLXNA2, PLXNA4, PM20D1, PMM2, PMVK, PNKD, PNOC, PODXL, POGZ, POLI, POLR1A, POLR2F, POU2F1, POU6F2, PPARGC1B, PPFIBP1, PPFIBP2, PPM1K, PPP1R2C, PPP1R7, PPP1R8, PPP1R9A, PPP4R1, PPTC7, PRDM14, PRDM6, PREP, PRKCQ, PRMT8, PRNP, PROSER3, PRPH2, PRR15L, PRRX1, PRSS23, PRSS35, PRSS48, PSAT1, PSMA5, PSMB7, PSMD1, PSMD13, PSMD3, PSMF1, PSMG4, PTCD3, PTCHD1, PTGES2, PTGIS, PTH2, PTHLH, PTPMT1, PTPN2, PTPN3, PTPRZ1, PVR, PXDC1, PXMP2, PXYLP1, QSER1, RAB11FIP1, RAB15, RAB22A, RAB24, RAB2B, RAB30, RAB38, RAB3GAP1, RAB3GAP2, RAB43, RABGGTA, RAD18, RAD9B, RALGPS1, RAP1A, RAPGEF2, RAPGEF5, RAPGEFL1, RASL11B, RASSF2, RASSF4, RBKS, RBM14, RBM14-RBM4, RBM15, RBM39, RBM5, RBMX, RBMX2, RBPMS, RCAN1, RCN2, RCSD1, RCVRN, RDH10, RDH12, REC8, REG4, RETREG2, RFPL1, RFPL2, RFX8, RGMB, RGS20, RGS8, RHBDD2, RHBDL3, RHOC, RHOQ, RIGI, RIMBP3, RIMKLB, RING1, RIPK1, RMI1, RMI2, RMP64, RNF122, RNF123, RNF128, RNF145, RNF152, RNF167, RNF187, RNF20, RNF217, RNF25, RNF32, RNF41, RNFT2, RNGTT, RNPEP, ROMO1, RP1, RPA3, RPH3A, RPL13, RPL21, RPN2, RPP14, RPP38, RPS14, RPS21, RPS6KA6, RPS7, RPUSD4, RREB1, RSPH10B, RSPH10B2, RTP1, RTP2, RUBCN, RUNDC1, RYR3, SAG, SALL1, SALL2, SBSPON, SCG5, SCIN, SCML4, SCN11A, SCN4B, SCN8A, SCNM1, SCNN1G, SCRN1, SCYL3, SDC4, SDCCAG8, SDHA, SDHB, SDR9C7, SEC16B, SEC22A, SEC23IP, SEC31A, SEC31B, SEL1L, SEMA6A, SEPHS2, SERINC4, SERPINA1, SERPINA3, SERPINB5, SERTAD2, SETBP1, SETD3, SEZ6, SGMS2, SGPP2, SH2D1B, SH3BGR, SH3BP5, SHB, SHISA7, SHOC2, SIAH2, SIGLEC1, SIGLEC11, SIGLEC9, SIMC1, SIPA1L1, SIPA1L2, SLA, SLAIN2, SLC12A2, SLC12A6, SLC15A4, SLC16A4, SLC16A7, SLC17A8, SLC1A4, SLC20A1, SLC22A4, SLC22A8, SLC24A3, SLC25A5, SLC26A4, SLC2A9, SLC30A4, SLC35A4, SLC35B1, SLC35H1, SLC37A1, SLC41A3, SLC45A2, SLC47A1, SLC4A5, SLC4A7, SLC5A11, SLC66A2, SLC66A3, SLC67A2, SLC6A15, SLC6A4, SLC6A5, SLC7A3, SLC9A7, SLC9A8, SLCO3A1, SLCO4C1, SLIT3, SLITRK3, SMAD5, SMAD6, SMARCAD1, SMARCAL1, SMC1A, SMCHD1, SMG7, SMIM7, SMOC1, SMUG1, SMYD3, SNAP91, SNCAIP, SNRNP35, SNRPB, SNTB1, SOCS5, SOD2, SOD3, SORBS2, SORCS3, SOX14, SP7, SPATA31A6, SPATA46, SPATS2L, SPDL1, SPDYE1, SPDYE6, SPECC1, SPMIP5, SPON1, SPRING1, SPRTN, SPRYD3, SPTB, SPTBN1, SPTLC1, SQLE, SRGAP2B, SRP54, SRRM2, SRRM4, SRSF4, SSRP1, SSX7, ST3GAL3, ST6GALNAC5, ST8SIA1, ST8SIA2, ST8SIA6, STAB2, STAMBP, STARD5, STARD9, STAT5B, STIMATE, STIMATE-MUSTN1, STING1, STK11IP, STK32A, STMN4, STOML3, STOX2, STPG1, STRBP, STX16, STX17, STX6, STXBP2, STXBP4, SUMF1, SUPT6H, SUPV3L1, SVIL, SVOPL, SWAP70, SWT1, SYAP1, SYCE1L, SYDE2, SYF2, SYN3, SYNE4, SYNJ1, SYPL2, SYT13, SYT16, SYT17, SYT2, SYT6, SYT9, TAB2, TACR1, TAF1B, TAF5L, TAF7L, TANC1, TANK, TARDBP, TBC1D20, TBC1D22A, TBC1D3, TBC1D32, TBC1D3F, TBC1D8, TBCEL, TBX19, TBXAS1, TCEAL7, TCERG1L, TCF15, TCN2, TCTN1, TCTN3, TDRD1, TEKT5, TENT4A, TET2, TEX261, TEX264, TFCP2L1, TFIP11, TGFB3, TGM1, TGM5, THBS4, THOC5, THPO, THTPA, THUMPD3, THY1, TIMELESS, TIMM10B, TIMM29, TIRAP, TKFC, TKTL1, TLCD3A, TLL1, TMA16, TMBIM1, TMCC2, TMCO6, TMED3, TMEM131L, TMEM150C, TMEM164, TMEM185A, TMEM191C, TMEM242, TMEM26, TMEM40, TMEM45A, TMEM63C, TMEM72, TMEM9, TMEM98, TMLHE, TMOD1, TMPRSS3, TMTC4, TNFAIP8L2-SCNM1, TNFRSF10B, TNPO3, TNS3, TOE1, TOX, TP53BP2, TP53RK, TP63, TPM2, TPP1, TPRA1, TRA2B, TRABD2A, TRAF5, TRAIP, TRANK1, TRAPPC10, TRDMT1, TRDN, TRIB1, TRIM28, TRIM3, TRIM39, TRIM39-RPP21, TRIM4, TRIM44, TRIM67, TRMT6, TRO, TRPC4, TRPC7, TRPM6, TRPV4, TRRAP, TSC22D1, TSEN2, TSLIG3A, TSPAN14, TSPAN18, TSPAN3, TTC39C, TTF1, TTF2, TTLL11, TTLL13, TTLL2, TTLL9, TTN, TTR, TUB, TUBA1C, TUBB6, TUBGCP4, TUFT1, TUSC2, TUSC3, TXLNB, TXNDC5, TYRO3, U2AF1, UBE2F, UBE2QL1, UBE2Z, UBFD1, UBR4, UBTD2, UBXN10, UBXN2B, UCP2, UGDH, ULBP3, UNC5C, UNC5CL, UPF3B, UQCC1, USB1, USP12, USP16, USP17L2, USP2, USP27X, USP39, USP6, USP7, UST, UTP14A, UTP20, UTRN, UXS1, VDAC1, VGLL3, VIPAS39, VKORC1L1, VMAC, VPS26A, VPS26B, VPS37A, VPS37C, VPS45, VPS52, VSX1, WAPL, WARS1, WARS2, WBP4, WDR20, WDR3, WDR49, WDR73, WDR87, WDR91, WIF1, WNT9B, WWOX, WWP2, XBP1, XKR9, XPC, XXYLT1, XYLT1, YBX1, YIPF1, YIPF2, YPEL5, YTHDF1, ZAN, ZBED3, ZBTB2, ZBTB37, ZBTB38, ZBTB39, ZBTB44, ZC2HC1C, ZC3HAV1, ZCCHC12, ZCCHC13, ZDHHC17, ZDHHC21, ZDHHC3, ZFAT, ZFP14, ZFP28, ZFP92, ZFX, ZFYVE19, ZFYVE26, ZFYVE27, ZIM2, ZKSCAN2, ZKSCAN3, ZNF112, ZNF140, ZNF141, ZNF202, ZNF232, ZNF233, ZNF266, ZNF267, ZNF274, ZNF333, ZNF34, ZNF343, ZNF345, ZNF436, ZNF438, ZNF441, ZNF462, ZNF473, ZNF484, ZNF496, ZNF521, ZNF543, ZNF544, ZNF576, ZNF589, ZNF613, ZNF616, ZNF638, ZNF667, ZNF672, ZNF711, ZNF763, ZNF772, ZNF792, ZNF8, ZNF827, ZNF845, ZNF879, ZNF90, ZNFX1, ZNG1B, ZP3, ZSCAN23, ZSCAN31, ZSWIM3
Column: oncotarget-05-6338-s003.xlsx-siEED_RNF2-Hypomethylated_genes
Caption: window was measured. Genes with differentially methylated promoters in each sample are listed in **Supplementary Table 2**

Genes (786): ABCA12, ABCA5, ABCD3, ABCE1, ABHD17C, ABLIM1, ABLIM3, ACAT2, ACO1, ACOT9, ACSL1, ACSL3, ADAM21, ADAM22, ADAM9, ADGRE1, ADGRG4, ADPGK, AFF4, AGBL3, AGO4, AHI1, AK3, ALDOA, ALG14, ALG9, AMOT, AMPD1, ANGEL2, ANKRD12, ANKRD28, ANO6, ANOS1, ANP32B, ANXA3, AOX1, AP1G1, AP4E1, APTX, ARHGAP19, ARHGAP28, ARL9, ARSL, AS3MT, ATF1, ATG9A, ATP5MF, ATP6V1F, ATRNL1, B9D2, BAGE, BAGE3, BAGE4, BAGE5, BAZ2B, BBX, BCAS2, BCKDHB, BLOC1S6, BMAL2, BMP2K, BNC1, BNIP5, BPIFB1, BPIFC, BRCC3, BRK1, BRWD1, BTD, BTG3, BUD13, C12orf42, C14orf132, C18orf63, C19orf12, C19orf38, C1orf185, C1orf35, C1orf52, C3orf18, C3orf52, C4BPA, C8orf44-SGK3, C8orf74, CACNG3, CALCRL, CAMLG, CAP1, CAPN5, CAPRIN1, CARNMT1, CASD1, CASK, CASP3, CASP6, CBLB, CBR4, CC2D2A, CCDC138, CCDC146, CCDC15, CCDC174, CCDC25, CCDC30, CCDC39, CCDC73, CCNB1IP1, CCNF, CCNO, CD109, CD302, CD47, CD96, CDC50A, CDC5L, CDH8, CEACAM19, CEACAM5, CEP41, CEP76, CFAP221, CFAP97, CFHR3, CHAF1B, CHIA, CHIT1, CHMP4C, CHRNA5, CHRNB3, CHSY3, CIB3, CILK1, CIMIP4, CINP, CLEC1A, CLHC1, CLIC5, CLPB, CNR2, COG6, COL11A1, COL28A1, COL4A6, COL5A2, COL9A1, COPB1, COPB2, COX11, CPAP, CPEB2, CPNE4, CRHBP, CRYBB2, CSNK1A1, CTSV, CTTNBP2, CWF19L2, CX3CR1, CYB5A, CYP20A1, CYP24A1, CYP39A1, DAAM1, DAB2, DACH2, DAOA, DAPL1, DARS2, DCAF13, DCDC2B, DDX10, DEPDC4, DHX9, DMGDH, DNAH14, DNAH5, DNAI1, DNAI4, DNAJC12, DNAJC5B, DOCK10, DPT, DPYD, DPYS, DRICH1, DSC2, DSCC1, DSTYK, DUXA, DYNC1I2, DYNC1LI1, ECT2, EDARADD, EDEM3, EED, EFCAB5, EHBP1, EIF2AK3, EIF3L, EIF5A2, ELOVL4, ELOVL7, ENHO, ENSA, EPB41L3, EPC1, ERCC6L2, ERICH6, ERP27, EVI5, EXOSC1, EYA1, FAM114A1, FAM168A, FAM216B, FAM241A, FAM47E, FAM76B, FAM81A, FARSB, FBLN5, FBXL4, FBXO38, FBXO48, FBXW11, FBXW2, FCRL2, FERMT2, FGF14, FGFR1OP2, FGL1, FLVCR1, FMO2, FN1, FOLH1, FREM2, FRS2, FTO, FUNDC1, FYCO1, GAB3, GABRA1, GABRA5, GABRB2, GABRE, GART, GAS2L2, GCKR, GCNT1, GFM2, GHR, GHRHR, GIGYF2, GIMAP8, GINS2, GJB7, GJC3, GK5, GLCCI1, GLIPR2, GLO1, GNAT1, GOLGA4, GOLGB1, GOLM2, GPHB5, GPNMB, GPR137B, GRAP2, GRB14, GRB2, GRB7, GRID2, GRM5, GSDMA, GSTP1, GTF2H2C, GTF2H2C_2, GUCY2C, GXYLT2, GYG1, HAUS4, HAVCR2, HCN1, HCRTR2, HEATR9, HELLS, HERC6, HES3, HIBCH, HIGD1C, HIPK1, HIPK3, HMCN1, HNRNPK, HNRNPLL, HOXA2, HPSE2, HS3ST5, HSCB, HSD17B7, HSDL1, HSDL2, HSPA1B, HSPA4L, HSPB3, HYCC1, IBTK, ICA1L, IGF2BP3, IKZF2, IL17RB, IL22RA2, IL23R, IMMP1L, IMPG2, INHBE, INPP1, INPP4B, INSIG1, INTS10, IQGAP1, IRAK4, ITGA1, ITK, ITPRID1, JMJD1C, KAT7, KATNA1, KCNJ3, KCTD3, KCTD8, KDELR3, KIAA0319, KIAA0825, KIF2A, KL, KLHL12, KLHL8, KRABD4, KRT37, KRT77, KRTAP19-5, KTN1, KY, KYAT1, LAS1L, LCLAT1, LEKR1, LEO1, LETM2, LHFPL6, LIFR, LILRA3, LILRA5, LIN7A, LIPH, LIPT1, LMBRD2, LMCD1, LMO7, LPGAT1, LRP11, LRRC3B, LRRC40, LRRCC1, LRRN1, LSAMP, LTV1, LY75, LY75-CD302, LYG1, LYPD6, LYZL6, MAGEB2, MAN2A1, MAPK14, MARCO, MBNL1, MBOAT1, ME1, MEAF6, MECOM, MED12L, MED15, METTL4, MFAP1, MIB1, MICB, MICOS10, MITF, MLF1, MLH1, MMP2, MNAT1, MNS1, MOG, MON2, MPHOSPH6, MPP3, MROH9, MRPL50, MRPS5, MS4A8, MSANTD3-TMEFF1, MTF2, MTFR1, MTHFS, MTMR8, MYH2, MYL7, NAGA, NAV3, NCAM1, NDFIP2, NDUFA12, NDUFB2, NDUFB9, NEDD4, NEK11, NFATC4, NFU1, NGLY1, NKTR, NLGN4X, NLK, NLN, NMT2, NOA1, NOS3, NOVA2, NOX4, NPSR1, NT5C3A, NTAQ1, NUDT10, NUDT9, NUP160, NYAP2, OAS1, OGN, OLAH, OPTN, OR51B5, OR5M10, OSBPL11, OSBPL8, OSR2, OSTF1, OXCT1, P2RY14, PAK3, PALS1, PAPPA2, PARP2, PARP8, PAXBP1, PAXIP1, PCK2, PCLO, PCP4, PDCL2, PDK3, PEX6, PGLYRP4, PHACTR2, PHAX, PHTF1, PHYHIPL, PI4K2A, PIGP, PIK3AP1, PKD2L2, PLA2R1, PLET1, PLPPR5, PLS1, PNO1, POLR2J2, POPDC3, POU1F1, PPARGC1A, PPFIA2, PPM1L, PPM1M, PPP1CB, PPP3CB, PPP4R3A, PRDM5, PRDX4, PREPL, PREX2, PRG4, PRKX, PRMT5, PRPF4, PRPS1, PRR16, PRRG2, PRRG4, PRSS54, PRSS55, PRXL2A, PSME3IP1, PSMG2, PTAFR, PTCHD4, PTPN11, PTPN13, PTPRD, PTX3, PUDP, PYGO1, QDPR, RAB1A, RAB3D, RAB6B, RAB9A, RABEP1, RAD51C, RALGPS2, RALYL, RBBP8, RBL2, RBM18, RBM25, RBMS2, RELCH, RELN, RERG, REV3L, RFC2, RFX6, RGPD5, RGPD8, RGS17, RGS7BP, RHBDD1, RHBG, RHD, RHOA, RHOBTB1, RIMS1, RIOX2, RNF43, RNF8, RNLS, ROCK1, RPS6KA5, RRAS2, RSL24D1, RSRC1, RUVBL1, RUVBL2, SAMD5, SAMSN1, SANBR, SASS6, SBNO1, SCN1A, SDHAF1, SDHC, SEC24B, SEC61A2, SECISBP2, SELENOT, SEMA3C, SEMA3D, SEPHS1, SERPINB8, SETD2, SETD5, SETDB2, SGCG, SGK3, SGPL1, SGSM3, SHC4, SHISA9, SIAH1, SIRT5, SKAP2, SLAMF1, SLC10A7, SLC15A5, SLC16A10, SLC17A2, SLC17A3, SLC19A2, SLC24A1, SLC25A15, SLC25A40, SLC25A46, SLC25A51, SLC26A2, SLC30A2, SLC30A6, SLC35A3, SLC39A10, SLC4A10, SLC7A7, SLC9A4, SLCO2A1, SLIT2, SLK, SMAD9, SMIM14, SMU1, SNTB2, SNURF, SNX11, SNX14, SNX16, SNX3, SNX4, SOCS4, SP3, SPEF2, SPIC, SPR, SPTSSB, SRBD1, SRGN, SSX2IP, STAT4, STK31, STMN2, STN1, STT3B, STXBP3, SUCLG2, SUGT1, SULT1E1, SULT2A1, SUSD5, SYCP1, SYCP2L, SYN2, SYNE3, SYNJ2BP, SYP, SYTL2, SYTL4, TAAR8, TAGLN3, TAP2, TAT, TBC1D19, TCEA1, TCERG1, TDP1, TEN1, TERF1, TEX10, TEX9, TFB2M, TFEC, TGIF1, TGOLN2, TICAM2, TIMM17B, TMA7, TMBIM6, TMCC1, TMED7-TICAM2, TMED8, TMEM169, TMEM170B, TMEM205, TMEM217, TMEM232, TMEM234, TMEM260, TMEM272, TMEM62, TMEM68, TMOD2, TMPRSS5, TNKS, TNKS2, TNNT2, TNPO1, TOGARAM1, TOP1, TOPAZ1, TP53I3, TPMT, TPP2, TPTE, TRAPPC11, TRAT1, TRIM13, TRIM24, TRIM6, TRIM63, TRMT9B, TRNT1, TSACC, TSHR, TSLIG2, TSN, TSPAN33, TTC24, TTLL7, TUBA4B, TWIST1, TXN2, TXNRD3, UACA, UBE2D3, UBE2L6, UBLCP1, UPK3BL1, UPP2, URI1, USP37, VASH1, VCPIP1, VEGFC, VEPH1, VIRMA, VPREB3, VPS13C, VPS50, VPS54, VRK1, VTA1, WASHC4, WASL, WDFY2, WDR17, WDR64, WDR89, WFDC8, WNT2B, WTAP, WWTR1, XG, XIRP2, XPNPEP3, YAP1, YEATS4, YIPF6, YWHAG, YY1AP1, ZBTB5, ZC3H12C, ZC3H13, ZC4H2, ZCCHC10, ZCCHC4, ZCCHC9, ZDHHC22, ZFC3H1, ZFP69B, ZFYVE1, ZMAT4, ZNF12, ZNF180, ZNF226, ZNF26, ZNF268, ZNF280C, ZNF366, ZNF382, ZNF418, ZNF429, ZNF526, ZNF546, ZNF559-ZNF177, ZNF571, ZNF597, ZNF615, ZNF619, ZNF681, ZNF736, ZNF76, ZNF770, ZNF776, ZNF829, ZNF880, ZNF92, ZPBP, ZPLD1, ZRSR2, ZSCAN4
Column: oncotarget-05-6338-s003.xlsx-siEED_RNF2-Hypermethylated_genes
Caption: window was measured. Genes with differentially methylated promoters in each sample are listed in **Supplementary Table 2**

Genes (562): ABCA3, ABCA4, ABHD12B, ABHD18, ABO, ACHE, ACP1, ACP7, ACTL10, ADAMTS16, ADCY5, ADGRG4, ADGRL4, AGAP5, AGK, ALDH1A2, ALKAL2, ALX3, ANKRD27, ANKRD30BL, ANKRD44, ANKRD6, AP3M2, APBB2, APPL2, ARB2A, ARFGAP3, ARHGAP35, ARHGAP36, ARL2, ARL4C, ARMCX5, ARMCX5-GPRASP2, ARRDC4, ART1, ASCL2, ATP5MC2, ATP6V0E2, ATP9B, BAG2, BANF2, BIN2, BNIP3, BOD1L2, BOLA2, BOLA2B, BRMS1L, C10orf53, C1orf198, C1orf94, C3orf70, C5orf63, CA7, CACNG6, CALY, CAMSAP1, CAPNS1, CARD11, CCDC13, CCDC144A, CCDC177, CCDC68, CCL24, CCNI2, CD14, CD300LF, CD34, CD47, CD8A, CDC14C, CDC27, CDC50B, CDCP2, CDH22, CENPI, CETN1, CFAP141, CFAP251, CFP, CGREF1, CHL1, CIDEB, CIMAP1B, CLDN23, CLDN3, CLIP4, CMTM2, CNMD, CNTNAP5, COL5A3, COMMD2, COX6A2, COX8C, CPNE9, CROCC, CSMD1, CSRP1, CTCFL, CTSE, CYB5R2, DAZL, DBN1, DDI2, DDX11, DEFB124, DENND2D, DES, DGKG, DIO1, DLEU7, DNAJA4, DPP4, DPYS, DQX1, DRC2, DRC5, DTX2, DUSP22, DUSP23, DUSP26, ECE1, ECHDC2, ECRG4, EFCAB13, EHHADH, EIF2AK2, ELMO1, ENO4, EPO, ERAS, ERICH3, ERICH6B, ERN2, EVC2, EXOC3L2, EZR, F2RL1, F7, FABP5, FAM151A, FAM153A, FAM170A, FAM171A2, FAM184B, FAM186A, FAM217B, FAM228A, FANK1, FARSA, FASTKD1, FAXDC2, FBXO39, FBXO4, FHIP2B, FMR1, FOLH1, FOXD4L1, FOXE3, FOXL2NB, FOXO3B, FOXP2, FOXQ1, FOXRED2, FRAT1, FSIP2, FTMT, FUT5, FXYD5, GABRA2, GAGE12F, GALNT3, GCFC2, GDF10, GFRA3, GLT6D1, GNPDA1, GPR119, GPR25, GPR26, GPR6, GPR75, GPR75-ASB3, GPR83, GPX7, GRID2IP, GSAP, GTSF1L, GUCA1B, GUCY2D, H1-6, H2AC1, H2BC1, H2BC18, HAAO, HBA1, HBM, HCAR2, HCAR3, HDX, HIC1, HPDL, HPS3, HRH2, HS3ST2, HSF5, HSPA6, HTATSF1, HTR4, HTRA2, HUS1B, IGFBP1, IGFBP3, IGFLR1, IGSF22, IGSF5, IL17RC, IL22, IMPACT, IMPDH1, INSC, INTS2, IPO11, IRAK3, ITIH1, ITIH5, ITSN2, JPH4, KBTBD13, KCNA5, KCNB1, KCNC1, KCNC4, KCNE5, KCNG2, KCNH4, KCNH6, KCNIP1, KCNK4, KCNMA1, KCNN2, KCP, KIF2C, KIRREL2, KL, KLF17, KLHDC7B, KLHL13, KLHL40, KRT81, KRT86, LAD1, LEKR1, LEP, LGALS9C, LHCGR, LIN37, LMNA, LRFN1, LRPAP1, LRRC10, LRRC34, LTB4R, LURAP1, LY6K, LY86, LYPD1, M1AP, MADD, MAJIN, MAPK8IP1, MAST3, MATCAP2, MCMDC2, MCOLN1, MCOLN2, MEDAG, MEGF8, MEI1, MEST, METAP1, MGST2, MILR1, MKX, MLNR, MPC1, MPLKIP, MRGPRX3, MRPL11, MRPL43, MRPL57, MRPS14, MRPS18A, MRPS6, MTPAP, MYCL, MYG1, MYH14, MYL11, NAA16, NAAA, NANP, NAT9, NDUFB10, NEFH, NENF, NET1, NFKB2, NGFR, NHLRC1, NICOL1, NIPSNAP3B, NLGN3, NLRP3, NOL3, NPAS1, NPBWR1, NPEPPS, NPFFR1, NPTX2, NPY, NSD1, NTSR2, NUBPL, NXPH2, OIT3, OLFM1, OR2A1, OR2A42, OR5A1, OTOP3, OTX2, OVOL1, OXCT2, P2RX3, PACS1, PALD1, PAPOLB, PATJ, PCBP3, PCDH8, PCDHA13, PCDHA8, PCDHB16, PCDHB2, PCDHGB1, PCDHGB3, PCDHGC5, PCP4L1, PDK2, PGA3, PGC, PGPEP1L, PHF8, PIEZO1, PIEZO2, PIGP, PISD, PKDREJ, PKIB, PLAAT5, PLD5, PLEK2, PLEKHD1, PLSCR3, POLE4, PON1, PON3, POTEB, POTEG, POTEH, POU4F2, PPM1N, PPP1R3B, PPP1R3C, PPP1R3F, PRKACB, PRKD2, PRPH, PRR18, PRR23B, PRRG3, PRRT1, PRSS3, PRSS50, PSKH2, PSMB7, PTF1A, PTGDR, PTGER3, PTPRR, PXYLP1, RAB2B, RAB33A, RAMP3, RAP1A, RARRES1, RASL11B, RASSF5, RAX, RBMXL2, RBP4, RCAN3, RDH8, RGPD2, RGPD3, RGPD4, RGS22, RHEB, RHOG, RHOXF1, RNASEH2B, RPA2, RPN1, RSPH10B, RSPH10B2, RSPO4, RTN1, RTN2, RTP1, SACK1F, SCAND1, SCGB3A1, SCN11A, SCN8A, SCNN1G, SCRT1, SCUBE1, SDHA, SDR16C5, SERPINA3, SH2D4A, SH3PXD2B, SH3RF3, SH3YL1, SHE, SIVA1, SLA2, SLC15A1, SLC15A3, SLC25A25, SLC25A30, SLC26A8, SLC27A5, SLC30A4, SLC30A8, SLC35D2, SLC3A2, SLC5A3, SLC5A8, SLC6A2, SLC7A14, SMIM8, SNX16, SNX32, SORCS3, SOX30, SPAG6, SPECC1, SPHKAP, SPINT2, SPOCK2, SSH1, SSTR4, SSX7, ST8SIA5, STAU2, STEAP1B, STX16, SULT1B1, SUV39H1, SYCE1, SYCE3, SYCP2, SYPL2, TACSTD2, TAF1B, TBX18, TBX19, TBX2, TDRD10, TEKT1, TEKTL1, TESMIN, THBD, THSD1, THUMPD2, TICAM2, TLX2, TMEM121B, TMEM125, TMEM132E, TMEM14C, TMEM151A, TMEM171, TMEM176A, TMEM176B, TMEM185A, TMEM214, TMEM61, TMPRSS12, TMPRSS3, TNFRSF10B, TOR2A, TOR3A, TPCN2, TPM2, TRAF1, TRIM13, TRIM55, TRIM64C, TRIM67, TRIM72, TRMT10B, TRNP1, TRPV4, TSPYL5, TTC22, TVP23A, TWIST2, UBAC2, UBXN10, URM1, USP17L2, USP18, VDR, VIPR2, VMA21, VPS28, VSTM2L, VSX1, VWA5B2, WFDC3, XKR5, ZAR1, ZC3HAV1L, ZFAND2B, ZFAND4, ZFP69, ZFP92, ZKSCAN7, ZNF14, ZNF200, ZNF234, ZNF239, ZNF280D, ZNF382, ZNF441, ZNF497, ZNF529, ZNF566, ZNF594, ZNF662, ZNF69, ZNF717, ZNF763, ZNF799, ZNF805, ZNF839, ZNF843, ZNF865, ZPBP2, ZSCAN23
Column: oncotarget-05-6338-s003.xlsx-siCBX4-Hypomethylated_promoters
Caption: window was measured. Genes with differentially methylated promoters in each sample are listed in **Supplementary Table 2**

Genes (626): ABCC3, ABRAXAS2, ACADVL, ACSL5, ADCK5, ADGRD2, ADGRG3, ADGRG5, AEBP1, AHSG, AIF1L, AK8, AKAP12, ALDH3B2, ALPK2, ALX4, AMIGO2, ANGPT4, APC, APOA4, APOBEC3B, APOBEC3H, APOC3, APOL6, ARAP1, ARFIP2, ARHGAP30, ARHGEF16, ARHGEF19, ARHGEF7, ARL13B, ARPC3, ARRDC1, ART4, ASB1, ASB9, ATCAY, ATF6B, ATG16L2, ATP10A, ATP11A, ATP1A2, ATP2C2, ATP5MK, ATXN7L3B, B4GALT2, B9D1, BATF, BDKRB2, BMP1, BMP8B, BMX, BNC1, BRF2, BRK1, C10orf105, C11orf65, C11orf86, C1QA, C1QC, C1QTNF4, C1QTNF6, C1orf35, C3orf38, C5AR1, C6orf136, C6orf47, C9orf40, CA9, CABP7, CACNA1A, CACNA1S, CACNA2D2, CACNG5, CACNG7, CALCOCO2, CALML4, CAMK2G, CAPN2, CAPN3, CAPN9, CASD1, CASQ1, CASR, CATSPERG, CBARP, CBR1, CCDC33, CCL5, CCNF, CCPG1, CCRL2, CD151, CD164L2, CD27, CD300C, CD300E, CD300LG, CD5, CD6, CD74, CDA, CDAN1, CDHR3, CDK1, CDK5R1, CDON, CDS2, CENPT, CEP295, CERT1, CFAP157, CFAP47, CFAP92, CFLAR, CHAC1, CHAMP1, CHCHD2, CHDH, CHMP6, CHPF, CHRNE, CHST13, CHST14, CIITA, CILP, CIZ1, CKB, CLEC2L, CLK2, CLMB, CLU, CMTM5, COPS6, COX14, CPAP, CPEB1, CRLF3, CRTC3, CRYBB3, CSF2, CSGALNACT1, CSPG5, CST11, CST2, CST5, CSTPP1, CT83, CTF1, CTSV, CTU1, CUEDC1, CUL7, CX3CL1, CX3CR1, CYP11B1, CYP27C1, DAAM2, DARS1, DCAF4, DCTPP1, DDRGK1, DDX10, DDX47, DDX53, DENND4A, DENND6A, DGAT2L6, DIPK1C, DLG4, DMKN, DNAH2, DNAH9, DNAJB8, DOCK1, DPYSL5, ECEL1, EFHD1, EIF3K, EIF3M, ELOF1, ELOVL2, EMP1, ENKD1, EPHB2, EPHX1, EPS8L3, ERP27, ERRFI1, FABP3, FAM110C, FAM168A, FBXL22, FGF17, FGF4, FHL3, FLYWCH1, FMNL1, FNBP1, FOXD1, FOXF2, FOXJ1, FTH1, FUOM, FUT2, FUT4, FXYD2, FYB2, FYN, GADD45GIP1, GALM, GAPVD1, GATA1, GATAD1, GCK, GDF7, GFRA4, GGTA1, GIMAP6, GINS2, GJB3, GJB4, GJB5, GK5, GLOD5, GLRA1, GLUD1, GNB1L, GNS, GOLGA7, GOLGA8B, GOT1L1, GPHB5, GRAMD1B, GRAMD2A, GRIA2, GSG1, GSG1L, GSTM1, GSTP1, GTF2H2C, GTF2H2C_2, H1-8, HDAC7, HEBP2, HEMK2, HES3, HHAT, HHATL, HIF3A, HINT2, HLA-DOA, HOXA2, HOXC9, HOXD13, HSPBP1, HYAL3, HYPK, IBTK, ICAM3, ICMT, IDNK, IER3IP1, IFFO1, IFFO2, IFI27, IKBKE, IL12A, IL2RB, IL32, IL4, INHA, IQCH, ISOC2, ITCH, JRK, KCNE1, KCNJ12, KCNJ5, KCNK16, KCNV1, KIF16B, KIF18B, KIF5B, KIR2DL3, KIR3DL1, KISS1, KPNA1, KRI1, KRT15, KRT4, KRT76, KRTAP19-5, KRTAP5-8, KRTDAP, LAMA5, LARP1, LCE1F, LCN15, LEMD2, LGALS7, LGR4, LHX8, LILRB1, LILRB5, LRP1B, LRP5, LRRC36, LSM5, MAGEB2, MAK16, MAP4K1, MAP7, MAPK6, MCAM, MCTP2, MDFIC, MEGF6, MFAP1, MGMT, MICALL1, MIEF1, MIGA1, MKS1, MLXIPL, MMP19, MMP7, MND1, MOG, MOGAT2, MPI, MT1B, MT4, MTCL2, MTFR1, MTHFSD, MUC17, MUSTN1, MYBPH, MYBPHL, MYL5, MYLK3, MYO7A, MYO7B, NCAM1, NCOR1, NDRG4, NEIL1, NEU2, NFASC, NFATC2, NFE2L3, NFRKB, NFX1, NKX2-3, NLRP1, NODAL, NPHS1, NQO1, NRBP1, NTAQ1, NTN3, NUCLEOLIN, NUMB, NXN, OASL, OBSL1, ODAD1, ODAD2, OPTN, OR12D2, OR2A4, OR5M10, ORAI2, OSBPL2, P2RX7, P2RY6, PACSIN1, PACSIN2, PAEP, PAH, PAK6, PAPLN, PARP1, PBK, PCBP4, PCK2, PCOLCE2, PCP4, PDGFRB, PDYN, PEBP4, PEX10, PHC2, PHF2, PHOX2A, PI16, PID1, PIGL, PILRA, PITX1, PLA2G2F, PLA2G3, PLAA, PLEKHA2, PLEKHF1, PLEKHG4, PLEKHG6, PLK3, PLPBP, POFUT3, POU2AF3, PPDPFL, PPL, PPP1R13B, PPP6C, PRND, PRR5, PRRX2, PRX, PSG5, PSG6, PSG7, PSG9, PSTPIP1, PTCH2, PTDSS2, PTGIS, PTPRE, PVALB, RAB10, RAB26, RAB5C, RAET1G, RAN, RAPGEF3, RAPGEF4, RBFOX1, RBM4B, RFX4, RGL4, RGR, RGS3, RHBDD1, RHOB, RLBP1, RLN2, RNF114, RNF115, RNF213, RNF222, RNF26, RNF39, RORC, RP1L1, RPAP1, RPL35, RPP38, RPS23, RRP9, RSPH14, RTL10, SACK1G, SARDH, SAXO4, SCARB1, SCGB2A2, SCGB2B2, SCMH1, SCNN1A, SCYL1, SDCBP2, SEC61G, SELENOM, SELPLG, SEMA4F, SEMA5A, SERINC4, SFXN4, SH2D3C, SH2D7, SH3RF2, SHBG, SHTN1, SIKE1, SLA, SLC18A2, SLC23A1, SLC24A3, SLC25A33, SLC27A4, SLC36A2, SLC44A4, SLC6A12, SLC6A20, SLCO2B1, SMAD3, SNAI1, SNAP23, SNRPN, SNX20, SNX9, SOCS7, SORBS2, SOST, SP100, SP140L, SPARC, SPMIP7, SPNS2, SRCIN1, SRGN, SRP14, SRP9, SRSF4, SRSF9, SSMEM1, ST3GAL6, STAM, STEAP3, STMN1, STX11, SULT2A1, SUOX, SV2B, SYBU, SYNPO2L, SYT12, SYT2, TAB1, TAP2, TBX5, TBXA2R, TCF15, TCF7L1, TCFL5, TCL1B, TESC, TEX36, TFDP2, TG, THAP3, THBS2, THRA, THRSP, THTPA, TICRR, TIE1, TJAP1, TLCD3A, TLR5, TMA7, TMBIM4, TMC2, TMCC3, TMEM132A, TMEM209, TMEM37, TMEM40, TMEM92, TMEM9B, TNFSF8, TNIP2, TNXB, TOGARAM2, TONSL, TOP1MT, TOP6BL, TOX2, TP53, TP53AIP1, TREML2, TRIM17, TRIM33, TRIP4, TRMT10C, TRMT61A, TRPC4AP, TRPV5, TSPAN9, TTLL1, TTLL4, TUT1, TWSG1, UBE2L3, UGGT1, UGT1A1, UGT1A3, UGT1A4, UGT1A5, ULK3, VPREB3, VPS33B, VSTM4, WARS1, WDR31, WDR33, WDR54, WDR6, WDR76, WDR82, WDR93, XPNPEP2, XPOT, ZC3H8, ZDHHC1, ZFAND1, ZMYND8, ZNF266, ZNF33A, ZNF385A, ZNF414, ZNF438, ZNF598, ZNF619, ZNF626, ZNF677, ZNF678, ZNF681, ZNF696, ZNF735, ZNF83, ZNF90, ZNF92, ZP1, ZRSR2
Column: oncotarget-05-6338-s003.xlsx-siCBX4-Hypermethylated_promoters
Caption: window was measured. Genes with differentially methylated promoters in each sample are listed in **Supplementary Table 2**

Paper: PMC4171634 (part 6 of 7)
